Gene lists read by software from the paper's tables and supplementary files (Rummagene). Names were converted to human gene symbols, whatever the organism studied; row order is not kept.

Genes (24): SLC47A2, TTC28, AKAP12, CHEK2, TRHR, AZIN1, PROX1, BCOR, FBXO48, GREB1, SYNE1, UMODL1, UBE2K, TMEM26, DENND1A, CDC42, PKHD1L1, NCKAP5, WNT4, INHBB, ESR1, ENO4, ZEB2, TNFSF12
Column: 41588_2025_Article_2156.nxml-Table_1-Mapped_gene

Genes (20): PROX1, ZEB2, CHEK2, PKHD1L1, UBE2K, SYNE1, TMEM26, AZIN1, INHBB, FBXO48, AKAP12, TNFSF12, CDC42, ENO4, ESR1, WNT4, TRHR, DENND1A, GREB1, TTC28
Column: 41588_2025_2156_MOESM4_ESM.xlsx-Supp_Table_3-Unnamed_2

Genes (8): FGF11, TNFSF13, ATP1B2, E2F6, TP53, INHBB, POLR2A, WNT4
Column: 41588_2025_2156_MOESM4_ESM.xlsx-Supp_Table_4-Unnamed_2

Genes (13): TNFSF12-TNFSF13, EBAG9, TRHR, ZEB2, AKAP12, PITPNB, GREB1, SYNE1, CHEK2, WNT4, DENND1A, INHBB, ESR1
Column: 41588_2025_2156_MOESM4_ESM.xlsx-Supp_Table_5-Unnamed_2

Genes (77): FOXF2, HNF1A, NR4A3, AS3MT, USP43, TMEM150B, TGIF2LX, SLC25A47, MED23, BRWD3, SPOCK1, LHCGR, GHSR, SLC22A8, MZT1, REST, PRRC2A, ZC3H12B, GNL3L, GPC3, B3GNT2, FKBPL, GTPBP4, BAK1, SERTAD2, RDX, PRLR, ZXDA, FOXR2, LRRTM3, PRDM13, SPIN4, LAMTOR4, SERPINF2, NRBF2, CGGBP1, SRP14, FXR2, MYPOP, DCC, SLC25A37, CCDC146, HNF4A, FGF11, HELQ, WNT2B, SLC8A1, RNF19A, UGT2B7, ANXA10, RXRA, PDE8B, ADO, CACNA1B, RPE65, CYP3A5, IL1RAPL1, PCGF3, HSD17B13, SKAP1, BABAM2, RSPO3, SPDYE16, CXXC4, SPANXN3, CHEK2, SLC17A1, PLEKHD1, AMPD3, SMYD2, ANKS1B, WHRN, NCDN, SOX5, SBF2, ANO10, RUNX1
Column: 41588_2025_2156_MOESM4_ESM.xlsx-Supp_Table_10-Unnamed_3

Genes (40): TRIM4, SPEM1, NR1H4, DNAH2, NLGN2, POR, UGT2B7, ZC3H12B, TNFRSF13B, WRAP53, CYP3A43, NOTCH4, PLEKHG4, GCKR, TNXB, HNF4A, TMEM102, ZKSCAN1, GUCY2D, PLA2G12A, FKBP4, ZAN, FOXA3, SPEM2, NDFIP1, FXR2, AKR1C3, SHBG, SLC67A2, CHEK2, AR, HSD17B2, ELFN2, SLC22A11, GPR137, AKR1D1, GPC2, LIPE, OR2AE1, ZNF705A
Column: 41588_2025_2156_MOESM4_ESM.xlsx-Supp_Table_14-Unnamed_1; 41588_2025_2156_MOESM4_ESM.xlsx-Supp_Table_14-Unnamed_2; 41588_2025_2156_MOESM4_ESM.xlsx-Supp_Table_20-Unnamed_1

Genes (29): FBXO24, STAG3, FXR2, TNFSF13, SHBG, AR, NLGN2, NR1H4, SLC22A11, TSBP1, PLA2G12A, TMEM102, GPC2, ZKSCAN1, NOTCH4, SLC2A4, HNF4A, SLC67A2, SPEM2, OR2AE1, POR, HSD17B2, LIPE, GUCY2D, GPR137, ZAN, ZC3H12B, TNXB, SPEM1
Column: 41588_2025_2156_MOESM4_ESM.xlsx-Supp_Table_15-Unnamed_1

Genes (38): ELFN2, FKBP4, SHBG, FOXA3, TNXB, NR1H4, SPEM2, UGT2B7, WRAP53, SPEM1, SLC22A11, PLA2G12A, SLC67A2, ZNF705A, POR, LIPE, DNAH2, PLEKHG4, FXR2, NOTCH4, GPR137, AKR1C3, CHEK2, CYP3A43, ZKSCAN1, AKR1D1, NLGN2, OR2AE1, HSD17B2, NDFIP1, HNF4A, GCKR, TNFRSF13B, GPC2, TRIM4, ZAN, TMEM102, GUCY2D
Column: 41588_2025_2156_MOESM4_ESM.xlsx-Supp_Table_21-Unnamed_1

Paper: PMC12081293
